Paper: PMC6248376
Gene lists read by software from the paper's tables and supplementary files (Rummagene). Names were converted to human gene symbols, whatever the organism studied; row order is not kept.

Column: cmar-10-5807.nxml--Gene
Caption: levels of DCTN4 correlated significantly with satisfactory OS results (adjusted P=0.042, HR=0.650, 95% CI=0.429–0.985; **Table 2**)  Prognostic survival analysis according to high or low expression of DCTN family genesDCTN1LowHighDCTN2DCTN3DCTN4DCTN5DCTN6
Genes (6): DCTN1 DCTN2 DCTN3 DCTN4 DCTN5 DCTN6
